Paper: PMC4982072
Source: Rummagene, which extracts columns of genes from supplementary tables. Genes are given as human symbols even where the study used another organism, and not in the table's order.

Column: STEM-34-1198-s009.docx-0-Gene
Caption: Supplementary Information  Click here for additional data file
Genes (23): MAPK8, GAPDH, FOXA2, MAPK9, CCND1, GATA4, CDK6, CDK1, TBXT, SOX1, MAP2K4, MAP2K7, E2F2, AFP, ZEB1, CCNB1, SNAI1, FGF5, CDX2, TWIST1, ATF2, CDK2, SNAI2
